Paper: PMC6715750
Gene lists read by software from the paper's tables and supplementary files (Rummagene). Names were converted to human gene symbols, whatever the organism studied; row order is not kept.

Column: 41598_2019_48983_MOESM1_ESM.docx-0-Gene_name
Caption: least 2 fold change and false discovery rate q value ≤ 0.05 (supplemental Table **1**)  Supplementary
Genes (411): PDLIM3 SMPDL3A ZNF765 TRPV2 CNN1 LRRK2 GALNT18 KCNK2 LZTS1 SCN8A PTN ADGRL4 SOX13 CBL SESN2 RASGRP3 SNAI2 CKB GSAP GFPT2 MAP3K2 FGFR3 PLSCR4 RTN2 AMIGO2 MICAL1 RIF1 IL17RE PPFIBP2 TP53I11 SGCA FIBIN HRH1 BTAF1 STK38L LYPLA1 NREP ARHGAP32 MAP3K7CL LPAR1 TRIM47 BAMBI ABLIM1 PLAU SUSD2 QSER1 FOXF1 TPPP3 ANK1 RUNX1T1 IRAK3 PAPPA TSPAN2 PDE4D TMEM158 ALX4 FHL1 NRXN2 CDK18 ZMYM1 CYTL1 IGFBP7 MBNL2 COL3A1 SYT7 DPP4 TINAGL1 RAPGEF2 CCNL1 IL11 BMP1 TNC PLAC9 SLC22A15 TMC6 SECISBP2L DACT1 SLFN5 CLMP TNNC1 NR4A2 ACTA2 SIRPA COX7A1 IKZF2 KLHL5 DOCK4 PRELP ISLR TMEM65 SLC39A8 PTPN14 KREMEN1 TCEAL3 MYLK WFDC1 PBX1 NSMAF AFDN ARHGAP29 ACKR3 HRCT1 GALNT15 OSGIN2 PTER ITGA7 IL1B LAMP3 DIXDC1 NDNF CMKLR2 FOXL1 NEDD4 SLC47A1 TAF2 GLIS3 EGR1 TMTC4 TPD52 ESAM FAM86B1 XRN1 SLC25A4 PLEKHG3 CRYAB CHAC1 PTP4A1 NAMPT TRPM7 TENT5B CCND2 HTRA1 CAVIN3 ADGRG6 ADAMTS6 CPEB4 IPMK RGS5 DAPK1 CXCL5 DCST2 STC1 HACD1 PELI1 HIF1A NID2 HYAL1 SEMA3C CDH2 ANO1 ACACB SHROOM3 LCOR GSTT1 MAN1A1 B4GALT5 SCUBE3 NOTCH3 GAS1 PDE7B SPON2 TPST2 HERC6 STC2 OSBPL8 IRS2 CYP27A1 KCNK6 SORT1 GGH TNPO1 DOCK11 TNFAIP6 SCG2 ADD3 SLC4A7 SOCS4 PTGFR KITLG SPATA13 HMMR SLC7A8 ZEB1 GCLM CLDN1 ZNF217 SLC4A4 ANGPT1 ZNF518A ACTG2 SGK1 NBPF3 A2M FGF2 TPD52L1 OLFML2B CXXC5 EHD1 TRIB3 COL4A5 SLC1A4 LMOD1 SEMA3B KHDRBS3 GALNT16 MFGE8 PALM PHLDA1 CD55 PHF3 LBH EGFR TRIB2 LIMS2 MOB1A WNT5A FSIP2 TPM1 PDHB ZFHX4 COL5A3 C6orf132 PRAG1 INHBA USP13 TMEM160 RASL11A FCHO2 SLC39A14 HAPLN3 IRAG1 MGP MEF2C DSP PGAP1 ABI3BP DDX6 LURAP1L TNFAIP3 OSR1 PDGFA SLC16A7 KRT18 CXCL8 GPNMB LOXL4 CMKLR1 OXTR GDNF MME RRAD ABCA1 LGI4 KIAA1549 BMPER TNRC6B SLC7A11 A4GALT SMG1 AQP1 KLHDC3 XAF1 NRIP3 EFNB3 DAAM2 NLRC5 SMCHD1 ITGA4 PAQR3 MDFIC TRANK1 LASP1NB MAPK10 GADD45B SULT1A1 CD248 LMCD1 FGF1 ADGRA3 BOK FLT1 EDEM1 NBEAL1 TIMP3 PRRX2 TCF7L2 SIPA1L3 SLC36A4 MYH11 CASZ1 PTGS2 PIKFYVE ACAP2 SDC2 HIPK2 CSPG4 TNFRSF11B PLEKHH2 MITF ANKRD1 TCF12 JAG1 TANC2 IL1A INKA2 SYTL2 CABP1 LGALS3BP ZNF292 FBLN2 UNC5B FNDC3A S100A4 UBN2 RPS6KA3 SOS1 SLC11A2 XXYLT1 CHN1 ERRFI1 BBX F10 CKAP2L SPON1 DDR2 TSC22D3 LPP KALRN GDF15 TTBK2 SYNPO2 TOB1 CORIN ITPR2 RALGPS2 TCF7L1 BMP4 NR4A3 AMPD3 CSRP2 SUGCT SOCS6 NLRP1 IL34 SSX2IP CALHM2 ID4 ITGA3 NTN1 UHMK1 PRKDC RRM2B HSPB1 DOCK5 SATB1 MOCS1 DIPK1A HSPB7 HES4 CCDC71L CRIP2 KRT7 PDLIM7 C1orf167 MOCOS C1QTNF1 SNTA1 GLRB HACE1 PLCB4 MCAM RHOJ COL5A1 ATOH8 BCAM OLFM2 FAM43A ISG15 AKAP11 TWIST2 LFNG ELK4 PMAIP1 LRRC32 MTX3 PLA2G4A ID3 IL1R1 EFR3A C5 SMAD1 NR2F2 ADAMTS15 BGN SLC7A2 ULK2 CELSR2 ATP2B1 NEDD9 ABCA5 ZC3H12C MTM1 PDLIM1 EFNA5 NAB1 MPP7 GARNL3 PTPN13 RIMOC1 KCNJ2 CDK17

Column: 41598_2019_48983_MOESM1_ESM.docx-1-Gene_name
Caption: least 2 fold change and false discovery rate q value ≤ 0.05 (supplemental Table **1**)  Supplementary
Genes (106): CXCL8 EHD1 F10 PDLIM3 LMOD1 ID3 LIMS2 LMCD1 HACD1 NOTCH3 PDLIM1 KRT18 OLFML2B PRRX2 FGF1 NID2 LPAR1 SUSD2 OXTR IGFBP7 CSRP2 ERRFI1 BAMBI TSC22D3 TINAGL1 NLRP1 CAVIN3 LRRC32 BGN GAS1 FHL1 BCAM TMEM158 TNFRSF11B TPPP3 PLAC9 S100A4 SPON2 MFGE8 HAPLN3 CXXC5 RTN2 SUGCT PPFIBP2 PDGFA CD248 ACTG2 CNN1 ITGA3 TRPV2 TCEAL3 ATOH8 BOK STC2 LGALS3BP COL3A1 FBLN2 GGH PDHB SNTA1 CKB TPST2 COL5A1 ITGA7 PDLIM7 KRT7 SGCA SLC1A4 PLAU CALHM2 HSPB1 COX7A1 NREP CRYAB ACTA2 SDC2 ISG15 CRIP2 TP53I11 BMP1 ANKRD1 SLC25A4 ID4 WFDC1 HES4 HTRA1 GDF15 TIMP3 SEMA3B MICAL1 TMEM160 CSPG4 OLFM2 TPM1 GSTT1 TRIB3 A4GALT RASL11A HSPB7 RRAD KLHDC3 GADD45B TRIM47 TPD52L1 MGP MCAM

Column: 41598_2019_Article_48983.nxml--Gene_name
Caption: Our differential analysis using Cuffdiff identified 4**2**  Top20 up- and down-regulated genes with the largest fold change in keratoconic corneal stromal cellsControls (n = 5)ANKRD1AQP1MYH11MRVI1CRYABA2MOXTRACTA2SCUBE3LGI4PDLIM3ITGA7MCAMCOL5A3RGS5ID4LMCD1SGCAHSPB7TINAGL1TNCMOCOSEEF1A1P5DDR2STC1GDF15IL1BFTH1P8FTH1P11RNA5-8SP6MMENAMPTIL1ACXCL5PTGS2IL8CXCR7SLC39A8TNFAIP6CDR1
Genes (35): TINAGL1 IL1A AQP1 HSPB7 TNC CXCL8 IL1B SGCA ACKR3 CXCL5 SCUBE3 RGS5 OXTR LMCD1 ID4 COL5A3 NAMPT ANKRD1 STC1 A2M IRAG1 ACTA2 PDLIM3 LGI4 CRYAB SLC39A8 DDR2 MME GDF15 MCAM MOCOS ITGA7 TNFAIP6 PTGS2 MYH11
